Paper: PMC12345593
Source: Rummagene, which extracts columns of genes from supplementary tables. Genes are given as human symbols even where the study used another organism, and not in the table's order.

Column: v1.xml-Table_1-Former_Gene_Nomenclature
Genes (5): ADH6, ADH4, ADH5, ADH7, ADH1A
